Paper: PMC13128840
Source: Rummagene, which extracts columns of genes from supplementary tables. Genes are given as human symbols even where the study used another organism, and not in the table's order.

Column: 41598_2026_50586_MOESM9_ESM.xlsx-Sheet1-names
Genes (278): GZMH, TXK, SERPINB1, SPON2, RRM2, HMBS, TREML1, FECH, IFI30, ANKRD28, GFI1B, CLIC3, TUBB, CD27, CD69, ANK1, BCL11B, LGALS3, OAZ1, ANKRD55, ID2, KLRB1, TYROBP, MPO, TCL1A, MYL4, CCL4, PCNA, RNASE6, IL7R, TIGIT, LTB, TMCC2, ANXA2, KLRF1, SRGN, CD3D, CD2, ACRBP, TMEM25, MATK, CD8B, IFITM3, CLEC11A, NUSAP1, KLF1, PSAP, TNFRSF18, HLA-DQA1, CENPF, MEST, HLA-DQA2, H2AC6, HLA-DRB5, HLA-DRB1, HLA-DPA1, ARPC1B, FGFBP2, HMGB1, CST3, LGALS1, NPC2, S100A12, EGFL7, MEF2C, FCN1, BPGM, ITGB1, RHOC, LILRB2, TGFBI, LY86, HBB, TSPO, APBA2, CD74, HLA-E, TSHZ2, IL3RA, HBA1, CD79B, GYPC, KLRG1, SWAP70, SLC25A37, ALOX5AP, CPVL, HLA-DRA, UROD, DUSP2, MKRN1, CMC1, GMPR, HMGB2, NOSIP, CLU, S100A11, PRF1, LILRA4, MYL9, MS4A7, FXYD7, NCOA4, SIT1, CD37, CD9, SAT1, BLVRB, TRIM58, CTSH, GZMM, IFITM2, CD247, CSF1R, BIRC5, TYMP, AP1S2, MS4A6A, SERPINA1, UBB, ARL4A, ITGA2B, TUBB1, GNLY, MMD, MYL6, PLD4, H2AZ1, S100A9, LEF1, GZMK, GPR171, CTSS, PTPRCAP, TRAT1, MGST1, DUSP1, STMN1, SPARC, CD3E, CMTM5, NIBAN3, RHCE, CD22, RGS18, HEMGN, TYMS, CSTA, DUT, TSC22D1, KRT1, IL2RB, SPIB, IL32, LYN, CCL5, NRGN, GZMB, LYAR, ASAH1, HLA-DPB1, GNG7, LYZ, SNCA, AIF1, GATA3, PPBP, PILRA, HLA-DQB1, PLEKHB1, HLA-DMB, SYNE2, KLRD1, CXCR3, FCGR3A, P2RX5, SOX4, CA2, HBA2, VCAN, NKG7, TSPAN13, ANKRD9, SIRPG, ARPC2, GZMA, COTL1, FTH1, S100A6, HLA-DMA, BLNK, SPOCK2, ARPC3, FGL2, INPP4B, CD8A, IGFBP7, NFE2, GSTP1, VPREB3, GNG11, S100A8, GATA1, CALM2, MYO1F, GP9, ITK, PTCRA, LST1, NPM1, FOS, MS4A1, LDHB, MNDA, RALGPS2, SERPINF1, MYL12A, TNFRSF4, CD3G, HVCN1, CFD, SPINK2, CCR7, PRKAR2B, CTTN, FTL, PLAC8, RFESD, LRRC25, CTSW, PRSS57, PDZK1IP1, CRIP2, CYTL1, S100A10, ITGB2, PHACTR1, CD79A, PF4, CD40LG, MZB1, CST7, PSMA2, ITM2C, HNRNPA1, S100A4, BLK, GRN, FCER2, IRF8, TAGLN2, CAMK4, NELL2, MKI67, CD68, HOPX, MAL, FABP5, DERL3, FCER1A, PTTG1, TNFAIP3, CD7, RUFY1, BANK1, TCF4, HCST, LRRN3, SAMD3, ALDH2, FCER1G, HMGA1, CD6, CD14, TMEM40, PRDX2, IRF7, HCK
